Source: Rummagene, which extracts columns of genes from supplementary tables. Genes are given as human symbols even where the study used another organism, and not in the table's order.

Genes (5): TF MID1 MRC1 FAS NR3C2
Column: 12967_2016_Article_837.nxml--Parameter
Caption: procedure was significant at 0.050 (95 % CI [0.000–0.221]), confirming that the FASGG/GA genotype (rs223**4**)  Internal validation using a Bootstrap procedure with 1000 replicationsFASFASLGrs2234978rs2234767APAF1CASP10rs763110

Paper: PMC4806489
